Source: Rummagene, which extracts columns of genes from supplementary tables. Genes are given as human symbols even where the study used another organism, and not in the table's order.

Genes (18): ADA2, AP1S3, CARD14, IL10, IL10RA, IL10RB, IL1RN, IL36RN, LPIN2, MEFV, MVK, NLRC4, NLRP1, NLRP12, NLRP3, NLRP7, NOD2, SERPING1
Column: 12881_2019_856_MOESM1_ESM.docx-0-Gene
Caption: mutations were detected in other genes associated with autoinflammatory diseases (see the Additional file **1**)  Genes associated with auto-inflammatory diseases. (DOCX 18 kb)

Paper: PMC6624950
